Paper: PMC8853573
Gene lists read by software from the paper's tables and supplementary files (Rummagene). Names were converted to human gene symbols, whatever the organism studied; row order is not kept.

Column: pone.0263262.s012.xlsx-Low-early-S4_Table_Enriched_sgRNAs_and_their_corresponding_genes_Screen_Low_doxycyline-early_harvest
Caption: for each screen and how many of these hits are shared between them (see **S4 Table**)  Enriched sgRNAs and their corresponding genes.(XLSX)  Click here for additional data file
Genes (86): ADAMTS7, AMER3, ANKDD1A, BMX, BUD13, C2orf80, CCDC33, CCL8, CD177, CDH10, CGREF1, CHRNA5, CIMAP1C, CISD1, CYCS, CYP1A1, CYP1A2, DIPK2B, DMRT2, DOP1B, EEF1AKMT2, EMC7, FUNDC2, GJA1, GNAS, GOLGA6C, GOLGA6L10, GOLGA6L4, GOLGA6L9, GOLGA8R, GPR21, GTSF1, HECA, HSD3B7, IGF2R, INTS14, ISCA1, KANSL1L, L3MBTL2, LGALS7B, MACO1, MALT1, MED25, MGME1, MRAS, MRPL2, NAA25, NCOA4, NFE2, NR2E1, NSFL1C, NUB1, OR5B3, OR5K1, OR5M9, PAFAH1B3, PDAP1, PDE6B, PDZD9, PLCXD1, PRSS48, PTTG2, RAB21, RASL12, RINL, RNF113A, RPF2, RPL4, RPS25, RPSA, SEPTIN10, SMAD3, SNRPD3, SPAG16, SREBF2, ST20-MTHFS, STYK1, SUMO2, TBATA, TTC3, UBE2D1, UPRT, USH2A, UXT, VCPKMT, ZNF10

Column: pone.0263262.s012.xlsx-High-early-Table_S4_Enriched_sgRNA_s_and_their_corresponding_genes_Screen_HIgh_doxycyline-early_harvest
Caption: for each screen and how many of these hits are shared between them (see **S4 Table**)  Enriched sgRNAs and their corresponding genes.(XLSX)  Click here for additional data file
Genes (41): ACER2, ADAMTSL3, CIMAP1C, CISD1, COPS9, CYB561A3, CYCS, DNAJB9, GJA1, GOLGA6C, GOLGA6L10, GOLGA6L4, GOLGA6L9, HECA, HERC1, HPN, ISCA1, LRP6, MED25, NCOA4, NDUFA5, OAZ2, OR4F29, OR5B3, PDAP1, PEAK1, PLAUR, PPCDC, PRMT8, RASL12, RBMY1J, RHOA, RPL4, RPS25, SLC12A9, SLC2A13, SNRPD2, SNRPF, SUMO2, THAP10, TOMM5

Column: pone.0263262.s012.xlsx-Low-late-Table_S4_Enriched_sgRNA_s_and_their_corresponding_genes_Screen_Low_doxycyline-late_harvest
Caption: for each screen and how many of these hits are shared between them (see **S4 Table**)  Enriched sgRNAs and their corresponding genes.(XLSX)  Click here for additional data file
Genes (149): ADPRH, AGPAT4, ALPK2, ARAF, ARFIP2, ATF7, ATG2B, B3GALT6, B3GAT2, BORCS5, C1GALT1, C1QTNF3, CACNA1F, CASQ1, CCDC170, CCNC, CCNT2, CD34, CDC14A, CEACAM20, CFAP43, CHRNA5, CISD1, CLVS2, COL18A1, CPLANE2, CRTC2, CRTC3, CST1, CYP24A1, DAB2, DCPS, DHCR7, DIPK2B, DTNB, EMID1, EPGN, ERC2, ESRP2, FAM47E-STBD1, FAM76B, FBXO15, FBXO30, FBXW7, FOXL1, FUNDC2, G3BP2, GDNF, GJA1, GLT8D2, GNAS, GOLGA6L4, GPR35, GUCY1A1, HIPK2, HOATZ, HOXB8, HPN, HSPA12B, HUS1, IFNE, JAM2, KCND1, KCNE2, KCNH5, KDM5D, KMT2A, KRABD5, KRT83, LIMA1, LIPK, LMBR1, LPIN1, LRRD1, LURAP1L, MARK4, MBD2, MCOLN2, MED12, MED25, MED31, MICAL2, MR1, MTMR6, MTRFR, NCOA4, NGLY1, NLRP3, NR2F2, NR4A1, NSD2, NSFL1C, NUB1, OGT, OR2L2, OR5B12, PAFAH1B2, PARD6G, PLA2G15, PMVK, PNP, PPA2, PPP1R15A, PPP3CB, PRB1, PRR23B, PRXL2B, PSMB10, PTGER3, PTPRD, PXDNL, QSOX2, RAB5A, RADIL, RALYL, RASSF8, RBBP5, RBM15, RERG, RIC8A, RNASE1, RNF115, RPS25, RPS4Y2, RSRC1, RWDD3, SLC29A2, SMIM43, SNRK, STAR, SUMO2, SUMO4, SYNC, TCHH, TECPR2, TOMM5, TRIM29, TRIM68, TSC22D2, TUSC2, UBE4B, UGT1A1, ULBP2, ZNF501, ZNF534, ZNF599, ZNF707, ZPBP, ZZEF1

Column: pone.0263262.s012.xlsx-High-late-Table_S4_Enriched_sgRNA_s_and_their_corresponding_genes_Screen_HIgh_doxycyline-late_harvest
Caption: for each screen and how many of these hits are shared between them (see **S4 Table**)  Enriched sgRNAs and their corresponding genes.(XLSX)  Click here for additional data file
Genes (152): ABCC5, ADGRG1, AKR1C2, ALLC, AMPH, ANKRD13D, APPBP2, ARAF, ATG16L1, ATG16L2, B4GALT3, C1GALT1, C1QTNF3, C5orf22, CALCRL, CAMK1G, CAPN14, CASQ1, CCL2, CD24, CD53, CDC42BPB, CFAP90, CFHR4, CHCHD2, CISD1, CLEC4A, CNTN5, COA1, COL5A1, CYB5A, DEFB119, DHX32, DNAJB5, DUSP4, DUSP8, DYM, EEF1E1, EGLN2, EXD1, EXD3, EXT1, FPR3, FTO, FUNDC2, GALNT1, GARIN1B, GJA1, GPATCH1, GPR33, GRIP2, GSTM3, GTF3C4, GUCA1A, HPCA, HPGD, HPN, HPS1, ID4, IGLON5, INHBB, IRX1, ITPK1, KCNK12, KLK13, KRT33A, KRTAP11-1, KRTAP4-11, LCE3C, LIN7B, LIPN, LKAAEAR1, LPIN1, LRCOL1, LRRK1, LSMEM2, LTV1, MAD2L1, MAL, MED24, MED25, MMP1, MSMB, MSRB2, MT1X, NES, NLGN3, NLRP4, NOMO3, NOS3, NR2E1, OR1B1, OR1D2, OR2T35, OR52L1, OR5H14, OR6T1, ORC4, P2RY1, PAFAH1B3, PDXK, PEX1, PKM, POU2AF3, PPM1J, PRMT8, PSMB10, PSORS1C1, PUS7L, RAB31, RADIL, RCOR3, RECQL5, RNASE1, RNF115, RPA4, RPS25, RRAGC, RSPH1, RTL8C, SH3BGR, SIGLEC6, SKIL, SLA, SLC18A2, SMCP, SMLR1, SNRPN, SORT1, SPANXN2, SPC25, ST3GAL2, STAC3, SUPT7L, TAFA1, TDRP, TEX261, THSD1, TLN1, TMEM140, TMEM167B, TMEM230, TMEM8B, UNK, USH2A, VPS4A, WDR47, WNT8B, ZNF221, ZNF485, ZNF793, ZPBP

Column: pone.0263262.s009.xlsx-DE_iDux4_4_5h_filtered-Table_S1_Differentially_expressed_genes_after_4_5h_of_doxycycline_induction
Caption: DIE samples [Padj value ≤ 0.01, Log2fold change ≥ 1] (Fig 2B and 2D, **S1 Table**)  Differentially expressed genes after 4.5h of doxycycline induction.(XLSX)  Click here for additional data file
Genes (60): AVPI1, C21orf91, CCNA1, CXCR4, DIO2, DPPA3, DUSP18, DUXA, ETDB, GTF2F1, HES7, HOXB2, HSPA1A, HSPA1B, ID1, ID3, KHDC1, KHDC1L, LEUTX, MED26, MFSD11, MRPL49, NDEL1, NOL4L, OSR2, PLXNB3, PNP, PRAMEF1, PRAMEF11, PRAMEF12, PRRG4, PRSS23, PTPRJ, RBBP6, RFPL1, RFPL2, RFPL4A, RFPL4B, RGS2, RIT2, RSRP1, SERTAD1, SIAH1, SLC34A2, SNAI1, SPTY2D1, SRSF8, TFIP11, TGFB2, TRIM43B, TRIM48, TRIM51, ZCCHC10, ZNF217, ZNF296, ZNF574, ZNF622, ZNF705A, ZNHIT6, ZSCAN4

Column: pone.0263262.s009.xlsx-DE_iDux4_8_5h_filtered-Table_S1_Differentially_expressed_genes_after_8_5h_of_doxycycline_induction_filtered
Caption: DIE samples [Padj value ≤ 0.01, Log2fold change ≥ 1] (Fig 2B and 2D, **S1 Table**)  Differentially expressed genes after 4.5h of doxycycline induction.(XLSX)  Click here for additional data file
Genes (431): ACAP2, ACSL3, ACSM2A, ADPGK, AHCYL2, AJUBA, ALDH9A1, ALG13, ALPG, ALYREF, ANK3, ANKRD34A, ANXA5, AREL1, ARHGAP42, ARL14EP, ARL4C, ARL4D, ARRDC3, ART3, ASF1A, ASPNAT, ATF3, ATF7IP, ATG14, ATXN1L, ATXN2, AVPI1, B3GNT2, BAMBI, BBC3, BBS4, BCAS2, BCL9, BCOR, BEND4, BHLHE22, BIK, BIRC2, BTG1, BTG2, C12orf43, C1D, C20orf203, C21orf91, C2CD4B, C2orf69, C3, C8orf33, CASP10, CASP6, CCDC174, CCDC85B, CCNA1, CCNJ, CCNL1, CCNQ, CDC42EP1, CDKN1A, CDKN2B, CDO1, CEBPB, CELSR2, CENPI, CETN3, CHKA, CHST3, CITED2, CITED4, CLK1, CLP1, CNNM4, CNOT8, CROT, CTH, CWC15, CXCR4, DAB2, DBR1, DDIT4, DDN, DDX10, DDX20, DHRS3, DIO2, DIS3, DLC1, DMRTA2, DNAAF4, DNAJC3, DNTT, DPPA3, DSEL, DUSP16, DUSP18, DUXA, DYNC2H1, E2F2, EFNA2, EFNB1, ELF4, ELL2, ELOA, ELOF1, ELOVL1, EN2, ENTREP1, EPB41L2, EPC1, EPN2, ERF, ETDB, EXOSC10, FADD, FAM120C, FAM124A, FAM174B, FAM78A, FBXL12, FBXO33, FERMT2, FOSL1, GADD45A, GAS2L1, GIT1, GLIS2, GLMN, GLUL, GNA14, GNG11, GOLGB1, GPBAR1, GRAMD1C, GRPEL2, GSC, GSE1, GTF2F1, HARS2, HDAC9, HES7, HEXIM1, HHLA2, HIPK1, HNRNPF, HOXA11, HOXB2, ICE2, ID1, ID3, IER5, IGDCC3, IMPACT, INO80C, INSR, IQCE, IRX3, IRX5, ISOC1, ITGB8, ITPRIPL2, JADE2, JAG2, JUN, KAT6B, KDM4E, KDM5A, KDM5B, KHDC1, KHDC1L, KHDC4, KIAA0040, KIAA1210, KIN, KITLG, KLF17, KLHL15, LAMTOR3, LDB2, LEF1, LEUTX, LGALS3, LMO4, LRFN1, LRFN4, MAD2L1BP, MAN1A1, MBD3L2, MBD3L5, MCM9, MCMDC2, MCRIP2, MED15, MED26, MED31, MELK, MEX3A, MFSD11, MIDN, MINDY3, MLLT6, MMRN2, MPHOSPH8, MRPL49, MT-ND2, MTAP, MTCL2, MTF1, N4BP2L2, NAA35, NAB2, NALF2, NAV1, NBPF3, NDEL1, NFYA, NINJ1, NKIRAS1, NOG, NOL4L, NPHP3, NR2F2, NR2F6, NRBF2, NRDE2, NT5DC3, NUDT10, NXF1, ODC1, ORAI1, OSR2, OTUD3, OTX1, OXR1, PACRGL, PANX1, PANX2, PAPOLG, PDGFRA, PDPK1, PDSS1, PEDS1, PELI2, PHF23, PHOX2B, PIM1, PLCL2, PLEKHG3, PLEKHO1, PLK2, PLSCR1, PLXNB3, PNN, PNP, PNRC1, PPIL3, PPP1R18, PPP1R9B, PPP3CC, PRAMEF1, PRAMEF11, PRAMEF12, PRAMEF5, PRDM7, PRELP, PRRG4, PRSS23, PSMD9, PTCH1, PTP4A1, PTPRJ, PUM3, RAB11FIP1, RADIL, RARG, RBBP6, RBM25, RBM5, RBM7, REC114, RESF1, RFK, RFPL1, RFPL2, RFPL4A, RFPL4B, RGMA, RGS2, RHOBTB1, RIGI, RILPL1, RIT2, RLF, RNF11, RNF213, RSRP1, RTN4R, RWDD1, RYBP, RYK, SALL2, SAMD10, SAMD5, SAMD8, SAPCD2, SCAPER, SCG3, SERTAD1, SERTAD3, SETD1B, SFT2D2, SFTPB, SGCG, SGK1, SGMS1, SGSH, SH3GL2, SH3KBP1, SHB, SHC1, SHISA3, SIAH1, SIKE1, SIPA1L2, SIRT1, SIX5, SLC2A3, SLC34A2, SLC35E4, SLU7, SMIM26, SNAI1, SNIP1, SNUPN, SNX33, SOX12, SOX13, SPATA33, SPSB4, SPTY2D1, SRPK3, SRSF5, SRSF8, ST3GAL1, ST6GAL1, STIL, STK11, STK17B, STK31, STX6, SUPT6H, SUSD2, SYNJ1, TAF4B, TAL1, TBX5, TC2N, TEFM, TESK2, TFAP2C, TFIP11, TGFB2, TGIF1, TGIF2, TGS1, THOC5, TIGD5, TIPARP, TLCD3A, TLE3, TLX1, TMED7, TMEM185A, TMTC1, TMUB1, TNFRSF10D, TNS3, TOPORS, TP53BP2, TPRN, TPRX1, TRAPPC13, TRAPPC6B, TRIM23, TRIM24, TRIM35, TRIM36, TRIM43, TRIM43B, TRIM47, TRIM48, TRIM49, TRIM51, TRIM54, TTC14, TTC23, USF3, USP38, UTP23, VEPH1, VIRMA, WDR89, WHAMM, YPEL5, YTHDC1, ZBTB10, ZBTB24, ZC3H11D, ZC3H4, ZCCHC10, ZIM3, ZMAT3, ZNF10, ZNF134, ZNF217, ZNF256, ZNF280A, ZNF296, ZNF473, ZNF48, ZNF574, ZNF622, ZNF705A, ZNF776, ZNF789, ZNF827, ZNHIT6, ZRANB2, ZSCAN16, ZSCAN4, ZSCAN5A, ZSCAN5B

Column: pone.0263262.s011.xlsx-Upregulated_genes-S3_Table_Shared_differentially_upregulated_genes_between_8_5h_induced_DIE_cells_and_other_datasets
Caption: Shared differentially upregulated genes between 8.5h induced DIE cells and other datasets.(XLSX)  Click here for additional data file
Genes (315): ACAP2, ACSL3, ACSM2A, ADPGK, AHCYL2, ALDH9A1, ALG13, ALPG, ALYREF, ANK3, ANXA5, AREL1, ARHGAP42, ARL14EP, ARL4D, ARRDC3, ART3, ASF1A, ATF3, ATF7IP, ATG14, ATXN1L, AVPI1, B3GNT2, BAMBI, BBS4, BCAS2, BHLHE22, BIK, BIRC2, BTG1, C12orf43, C1D, C20orf203, C21orf91, C2CD4B, C2orf69, C3, C8orf33, CASP10, CASP6, CCDC174, CCNA1, CCNJ, CCNL1, CCNQ, CDKN1A, CDKN2B, CDO1, CENPI, CETN3, CITED2, CLK1, CLP1, CNNM4, CNOT8, CROT, CTH, CWC15, CXCR4, DAB2, DBR1, DDX10, DDX20, DIO2, DIS3, DLC1, DNAAF4, DNAJC3, DNTT, DPPA3, DSEL, DUSP18, DUXA, DYNC2H1, ELL2, ELOA, ELOF1, ENTREP1, EPB41L2, EPN2, ETDB, EXOSC10, FAM120C, FBXL12, FBXO33, FERMT2, GADD45A, GLMN, GLUL, GNA14, GNG11, GOLGB1, GPBAR1, GRAMD1C, GRPEL2, GSC, GTF2F1, HARS2, HEXIM1, HHLA2, HIPK1, HNRNPF, HOXB2, ICE2, IER5, IMPACT, INO80C, IRX5, ISOC1, ITGB8, JUN, KAT6B, KDM4E, KDM5A, KDM5B, KHDC1, KHDC1L, KHDC4, KIAA0040, KIAA1210, KIN, KITLG, KLF17, KLHL15, LAMTOR3, LEUTX, LGALS3, LMO4, MAD2L1BP, MAN1A1, MBD3L2, MBD3L5, MCM9, MCMDC2, MED15, MED26, MED31, MELK, MFSD11, MINDY3, MMRN2, MPHOSPH8, MRPL49, MT-ND2, MTAP, MTF1, N4BP2L2, NAA35, NDEL1, NFYA, NKIRAS1, NPHP3, NRBF2, NRDE2, NT5DC3, NUDT10, NXF1, ODC1, OSR2, OTUD3, OTX1, OXR1, PACRGL, PANX1, PANX2, PAPOLG, PDGFRA, PDPK1, PDSS1, PELI2, PHOX2B, PIM1, PLK2, PLSCR1, PLXNB3, PNN, PNP, PNRC1, PPIL3, PRAMEF1, PRAMEF11, PRAMEF12, PRAMEF5, PRDM7, PRELP, PRRG4, PRSS23, PSMD9, PTP4A1, PTPRJ, PUM3, RAB11FIP1, RADIL, RBBP6, RBM25, RBM5, RBM7, REC114, RESF1, RFK, RFPL1, RFPL2, RFPL4A, RFPL4B, RGS2, RHOBTB1, RIGI, RIT2, RLF, RNF11, RNF213, RSRP1, RWDD1, RYBP, RYK, SAMD5, SAMD8, SCAPER, SCG3, SERTAD1, SFT2D2, SFTPB, SGCG, SGK1, SGMS1, SGSH, SH3GL2, SH3KBP1, SHC1, SIAH1, SIKE1, SIPA1L2, SIRT1, SLC2A3, SLC34A2, SLC35E4, SLU7, SMIM26, SNAI1, SNIP1, SNUPN, SPATA33, SPTY2D1, SRPK3, SRSF5, SRSF8, STIL, STK17B, STK31, STX6, SUPT6H, SUSD2, SYNJ1, TAF4B, TC2N, TEFM, TESK2, TFAP2C, TFIP11, TGFB2, TGS1, THOC5, TIPARP, TMED7, TMEM185A, TMTC1, TNFRSF10D, TOPORS, TP53BP2, TPRX1, TRAPPC13, TRAPPC6B, TRIM23, TRIM35, TRIM36, TRIM43, TRIM43B, TRIM48, TRIM49, TRIM51, TTC14, TTC23, USF3, USP38, UTP23, VEPH1, VIRMA, WHAMM, YPEL5, YTHDC1, ZBTB10, ZBTB24, ZC3H11D, ZCCHC10, ZIM3, ZMAT3, ZNF10, ZNF134, ZNF217, ZNF256, ZNF280A, ZNF296, ZNF473, ZNF574, ZNF622, ZNF705A, ZNF776, ZNF789, ZNF827, ZNHIT6, ZRANB2, ZSCAN4, ZSCAN5A, ZSCAN5B

Column: pone.0263262.s011.xlsx-Downregulated_genes-Table_S3_Shared_differentially_downregulated_genes_between_8_5h_induced_DIE_cells_and_other_datasets
Caption: Shared differentially upregulated genes between 8.5h induced DIE cells and other datasets.(XLSX)  Click here for additional data file
Genes (116): AJUBA, ANKRD34A, ARL4C, ASPNAT, ATXN2, BBC3, BCL9, BCOR, BEND4, BTG2, CCDC85B, CDC42EP1, CEBPB, CELSR2, CHKA, CHST3, CITED4, DDIT4, DDN, DHRS3, DMRTA2, DUSP16, E2F2, EFNA2, EFNB1, ELF4, ELOVL1, EN2, EPC1, ERF, FADD, FAM124A, FAM174B, FAM78A, FOSL1, GAS2L1, GIT1, GLIS2, GSE1, HDAC9, HES7, HOXA11, ID1, ID3, IGDCC3, INSR, IQCE, IRX3, ITPRIPL2, JADE2, JAG2, LDB2, LEF1, LRFN1, LRFN4, MCRIP2, MEX3A, MIDN, MLLT6, MTCL2, NAB2, NALF2, NAV1, NBPF3, NINJ1, NOG, NOL4L, NR2F2, NR2F6, ORAI1, PEDS1, PHF23, PLCL2, PLEKHG3, PLEKHO1, PPP1R18, PPP1R9B, PPP3CC, PTCH1, RARG, RGMA, RILPL1, RTN4R, SALL2, SAMD10, SAPCD2, SERTAD3, SETD1B, SHB, SHISA3, SIX5, SNX33, SOX12, SOX13, SPSB4, ST3GAL1, ST6GAL1, STK11, TAL1, TBX5, TGIF1, TGIF2, TIGD5, TLCD3A, TLE3, TLX1, TMUB1, TNS3, TPRN, TRIM24, TRIM47, TRIM54, WDR89, ZC3H4, ZNF48, ZSCAN16
